Source: Rummagene, which extracts columns of genes from supplementary tables. Genes are given as human symbols even where the study used another organism, and not in the table's order.

Genes (1124): ZFP36L2 PNRC1 OSTF1 BTF3 COX7B NDUFB4 HM13 RPS28 MARCO PNPLA8 CXCR4 RPL32 BRI3 LRRC25 COX6A1 TUBB HMGN1 SPN SLC7A7 DNAJB1 ISCU ACAA1 AKAP13 NRP2 TUBA1A THBS1 HMGB2 MSR1 TMA7 CD99 RPL18A COX7C GAPDH RPS14 CSTB RPL19 VSIR VPS28 EMP3 PRPF38B CIRBP PTGES3 MT-ND1 MRPS21 UBC LTB MTSS1 BCL2A1 FBP1 TCF4 SYNGR2 UBE2N GK HES4 HLA-A AKR1A1 RAB5C FTL ELL2 LYZ SSR4 IGSF6 FUS TMEM50A S100A12 EID1 ATP5F1D HINT1 WAC OAZ1 EEF1D COX6B1 HLA-DRA SNX3 CLIC1 MAP3K8 COXFA4 KYNU MT-CO2 BCAS2 ACTR3 CMTM6 WARS1 AQP9 PLSCR1 VIM MT-CO1 NDUFC2 DAB2 RPL21 COX17 ARL6IP5 NDUFB2 OAZ2 NDUFA3 CD59 EMP1 TMEM14B HCST OLR1 NAP1L1 PGLS CD37 CD163 EGR1 IER2 PTPRC NFKB1 BASP1 LAMP1 SARAF USP53 HLA-E PEBP1 RNF213 RGS10 LILRB1 AP1S2 COX7A2L TMSB4X RPL18 HEXB YBX3 RAN NR4A3 LILRB2 ARL5B PGAM1 MNDA CD84 PHPT1 JUN AIF1 SNX18 RHOC LGALS2 UQCRH FCAR TNFRSF1A MYO1F GOLGA4 NDFIP1 LSM6 LGALS3 GLIPR2 PSMB1 CCL4L2 SRSF5 NACA UCP2 GSTP1 CALM1 VAPA HIF1A LCP2 VAMP8 SNRPB BTG1 DNAJA1 CCL20 CRIP1 ARHGAP18 PDE4B MDH1 CALM2 LST1 NDUFB9 CD74 RPS15 RAB10 TKT UBXN1 RGCC SERPINB9 CD55 ITM2B RBM47 SNRPB2 BIN2 NUP214 KCTD12 NDUFB5 LDHB RPN1 MGAT1 EEF1B2 SLC31A2 SLC25A5 CAST CHD1 TNFRSF1B EDF1 S100A8 SEPTIN9 IER5 FCN1 ARRDC3 LCP1 RPS12 OAS1 CFLAR ARPC4 AGTRAP SERP1 N4BP2L2 RNF144B CTSB RPL28 HLA-DQA2 SOCS3 PDIA6 SYAP1 CCND3 POMP G0S2 DDX5 BLOC1S1 GADD45B DYNLL1 SEC14L1 SFPQ TMBIM6 MAT2A HMGB1 MT-CYB FGD4 AKR1B1 SCP2 LAIR1 JAML RIPOR2 TYMP CAPZB IRF1 VPS29 KMT2E TRIR BST2 AHR HES1 IFITM1 F13A1 PPIF ASAH1 FOSB FOXP1 REEP5 MEF2C GBP2 GLRX ELF1 SEC61G CLN8 RPS16 LGALS9 CAPZA2 LEPROTL1 TPM4 CARD16 RPL31 TMEM147 ABI3 CHMP5 TSPAN14 NPC2 STMN1 RPL24 VSIG4 ACTB DOK2 RPS27 RPS27L FN1 RPL3 RPL13 ALDH2 RPSA SEPTIN7 TUBA1B RSL24D1 CD300A LILRB4 DDT TBXAS1 SMCO4 TXNIP CAPZA1 PPP4C HSPA1B CSF2RA ATP5MG IFI6 RGS2 TNFRSF14 MICOS10 FRMD4B HLA-F STX11 TPP1 ARL6IP4 LIMD2 ARL4A RPL8 HLA-DPB1 SEC62 CASP4 TMEM176A CYBA PSMA4 WTAP RASGEF1B RPS11 RPL23 VASP GPNMB SPP1 KLF10 NKG7 ANAPC11 ACTG1 CLTC PSAP FCER1A LILRB3 ARGLU1 DRAP1 TAOK3 RPS5 CPPED1 AHNAK EIF3L MSN SPI1 ATP5MK PGK1 CTSS CAPG TCIRG1 EPSTI1 TMEM167A GUSB PMAIP1 CIB1 LYN TNF VAMP5 NECAP2 LMNA CHCHD10 AKAP9 CCNL1 HLA-DRB1 SRGN FYB1 S100A10 PFKFB3 MORF4L1 NINJ1 C19orf38 MGST3 MS4A4A COX8A CFL1 ZNF706 MT-ND2 MACROH2A1 CKS2 COX6C TALDO1 RHOG TSC22D3 NDUFB11 NDUFS6 UBE2R2 SMS TRMT112 GPAT3 HPCAL1 KDM6B MARCHF1 ERP29 NFKBID C1QB ROMO1 APLP2 HNRNPU HNRNPA2B1 GABARAP PPP1CB LIPA POLR2G STX7 GPCPD1 CLEC10A CRTAP DPYSL2 BCAP31 SQSTM1 SIGLEC10 MIEN1 RHEB MAF CNIH4 TLE4 COMT BRD2 BANF1 EZR ATP6V1G1 KLF3 COTL1 SH3BP2 EIF3E CALHM6 RNF149 TRAPPC1 DBI TXN TUT7 MAFF KLF2 PPIB KLF4 EVI2B UQCRB FCGR2A DSTN NAMPT LAMTOR5 NDUFB3 IFITM3 CYCS ATP6AP2 ADAM28 FGD2 ATP5MC3 TUBB4B CD86 B4GALT1 TCOF1 RPS18 TGIF1 PCMT1 EIF1 MCL1 CTSD IFITM2 GADD45GIP1 CSF1R SLIRP PSMB3 RHOB ATF4 PYCARD RBX1 POU2F2 CST3 PDIA3 YWHAQ RHOA LGALS1 FCER1G CITED2 GNG5 JUNB APOC1 FGR SPAG9 H2AZ1 CORO1C CEBPB SNRPG PTTG1IP SUMO3 C1orf162 EEF1A1 AREG CD9 PSMB9 IFNGR1 H3-3B CLEC2B ZFAND6 CDKN1A CALM3 UBB PPA1 LAP3 MDH2 TMSB10 MEF2A PCBP2 PRDX5 TMEM123 HSPD1 PTMA CPVL BAZ1A LY86 ATP1B3 HSP90AB1 CHCHD2 DDX21 LYVE1 HNRNPDL POLR1D KLF6 SRP14 FTH1 BLVRB TWF2 CCL2 GPR34 ANXA1 SEM1 RPL22 RPS10 RAC1 GCA RAB13 MAPKAPK3 GRN GGTA1 NFE2L2 TREM2 HLA-B ATP6V0B SERTAD1 DEK RBM39 RPS9 BIRC3 TNFSF10 JUND LAPTM5 RPL26 LIMS1 M6PR TMEM176B ATP6V1F BSG ATP5MJ TES WAS LRRFIP1 LAT2 UBA52 RPS29 ABRACL NCF4 EIF6 MTPN FOS STK17B TSPO ICAM3 RAP1B ATP5F1B MT-ATP6 CANX MCRIP1 NCF2 TANK LTA4H ZNF331 ERH RPS8 NDUFA1 IRS2 RPL29 ANXA4 TMEM59 RPL4 PSMB10 PSMB8 GPX4 CD4 OSBPL8 REL DUSP1 NLRP3 B2M ATP5PD RBPJ SUPT4H1 CTSC EIF2S2 CYTIP S100A6 PPDPF DYNLT1 RPS7 UQCRQ UBL5 HSPA8 YWHAH ATP5MC2 INSIG1 LSP1 ICAM2 STXBP2 TMBIM4 TSPAN4 FPR1 GNB2 ATG3 AP2M1 TREM1 IL1B IFI27L2 CXCL8 GSTK1 FCGR3A POLE4 CUX1 COX5A SPINT2 GPBP1 COX4I1 HSPB1 MRC1 PSMA7 JAK1 ZYX VCAN TPT1 SELPLG QKI PECAM1 ZFAND5 CTSH PDK4 PTMS FCGRT PPP1R15A HCLS1 SH3KBP1 ENTPD1 HAVCR2 ENY2 RPL11 NAAA RABAC1 SLC43A2 GRINA CYRIA S100A4 GPX1 NDUFS5 CSTA RPLP0 MYL12B APOE SH3BGRL3 SLC11A1 NTAN1 SNRPD2 P4HB CYC1 RTN4 MRPL33 MARCKS STAB1 RPS24 SERPINA1 IFI30 VMP1 ACSL1 TMEM14C COPS9 HNRNPA0 OTULINL HIGD2A CKLF CHMP2A FPR2 TNFAIP2 SAMHD1 CD164 KTN1 DDAH2 YWHAZ GMFG PAK1 PRELID1 TMED10 ALOX5AP SELENOP DUSP2 NDUFB7 HSPA1A RNASET2 RBMS1 FOSL2 PNISR EFHD2 EIF4A3 LAMTOR4 HLA-DMB PTP4A2 RNF181 CCL3 RAB7A LYST CCDC88A TGOLN2 RGS1 YPEL5 NAGK DRAM2 HNRNPA1 RIN3 FKBP1A PFDN5 SLC1A3 CSK RPS23 CALR APBB1IP DOCK8 DDX3Y NDUFA6 ATP5F1A LILRA5 MS4A7 NPM1 IRF8 PTGS2 SP110 BNIP3L LGMN MT2A C3AR1 RPL36A MZT2B RPL34 RB1 SLC25A37 FGL2 RPS19 UQCR10 MOB1A CCL4 VPS35 H4C3 ATP5MF SGK1 RPS2 UTRN RAB5IF PET100 AP3S1 RPS6 RAB31 GLIPR1 ATP5ME IL1R2 CORO1B MT-ND3 SELENOH CEBPD TESC TCF7L2 H3-3A RBM3 PRR13 SMAP2 HLA-C GIMAP4 PLAC8 LSM8 PIM3 UQCR11 THEMIS2 CTSA PSMA2 CAPNS1 ACP5 ANXA5 ARF1 EIF3A MPEG1 CMTM3 FABP5 PLP2 UBE2D1 CD63 ATP1A1 EEF2 CCDC50 MYADM ID2 TIMP2 RPS17 CREG1 EMB HSBP1 XBP1 HLA-DPA1 FPR3 PSMD4 FCGR2B STX4 SPCS1 NUDT16 PHACTR1 VDAC1 ANXA11 RPL37 HSP90AA1 DENND10 WDR83OS GPSM3 SOD1 AKIRIN2 NICOL1 CD47 LDHA CSRNP1 CAMK1 PTPN6 HLA-DQA1 TRA2B JPT1 SF3B5 IL13RA1 MIDN CAP1 CYBB TMED9 SLC25A3 MT-ND5 COX5B SLC2A3 RPL41 WASF2 HMGN2 GNAS LAPTM4A WDR1 NOP53 CLEC7A PILRA RABGAP1L PSME2 CD48 OST4 LY6E KRTCAP2 JMJD1C STK4 NAA20 SRI HSP90B1 TGFBI NUCKS1 RNASE1 SRSF7 CD68 MYL6 EIF3F C1QC ILK TBCB RGS18 RILPL2 SLC40A1 LITAF NDUFA2 CD302 THBD ISG15 SOD2 IFI16 PLAUR C5AR1 ATP5IF1 S100A9 HLA-DMA LAMP2 CD44 RPS13 NDUFA13 MIF CASP1 RPL6 CLEC12A SNX2 CXCL3 CTNNB1 LPAR6 ANKRD12 FAU IER3 CFP TMED2 LRPAP1 LSM3 YME1L1 CORO1A UQCRFS1 CCL3L3 CD14 EIF4A2 ITGAX PLIN2 FKBP5 RPS3 ISG20 GSN DDX3X GDI2 RAB8A FILIP1L ATP6V0E1 SUMO1 CD81 IQGAP2 DYNLRB1 C9orf78 C1QA ZEB2 SLC25A6 RPL30 BTG2 CD1C MYO1G S100A11 MPP1 GSTO1 MXD1 GPR183 METTL9 CD36 BAX ATP6V1B2 CD83 TMBIM1 CXCL16 YWHAE NOP10 PARVG FXYD5 CD93 ARHGDIB GIMAP7 SSR1 EREG CTSZ ETS2 RPL23A ST13 MFSD1 DNAJB6 P2RX4 SAT1 SERPINB1 RPL35A SSB IRF2BP2 FAM110A SUB1 VEGFA PFN1 RAC2 NDUFB1 ENO1 ATP6AP1 PPP1CA ARL6IP1 MT-ND4 SELENOK ENG FCGR1A CELF2 NFKBIA ARPC3 ADAP2 DNAJC15 CXCL2 GLUL ELOB COX7A2 DDIT4 UNC119 HCK CD53 HSPH1 SCARB2 UPP1 SAP18 TAX1BP1 TNFSF13B RPL37A RPL7 RACK1 SH3BGRL FKBP2 PLD3 HSPA5 PRDX1 HMOX1 RPS15A OGFRL1 RALY WSB1 A2M PMP22 ZFP36 ADGRE5 SNX10 SRGAP2B ATP5F1E ABL2 TAGLN2 DUSP6 GYPC TIMP1 HBEGF EVI2A SNX6 UBE2L6 CLTA FLNA GPBAR1 YBX1 HERPUD1 CD151 RNF130 NR4A1 PEA15 HSPE1 RNASE6 USP15 CDKN1C ADGRE2 CPM PLEK NFKBIZ FOLR2 HNMT TYROBP ARPC2 ITGB2 DAD1 DPP7 AP2S1 VMO1 TACC1 CLK1 MYL12A CD1E EIF3K CD52 IQGAP1 IVNS1ABP EIF3M APOBEC3A RAB20 NR4A2 NENF PABPC1 RPS3A IRAK3 MAFB KRT10 TNFAIP3 PAG1 PPT1 POLR2L CCNH RPL39 CFD HLA-DQB1 ATP2B1 SDCBP PPP1R10 RNH1 TMPO EVL ERICH1 CHMP1B CSF3R TMEM258 PKM RPL13A PLTP ARPC5 ALDOA DBNL LPL MS4A6A SAMSN1 ARPC1B RPL5 PTPRE RGS19 MT-ND4L ADISSP SLA RPL10A RPLP1 TLR2 CREM ANXA2 ZFP36L1 SH3GLB1 SSR2 LY96 ATF3 ORMDL1 CDC42 ICAM1 PSME1 CCT5 SERF2 NUMB PRMT2 VKORC1 CLEC4E SPCS2 SCIMP CTSL BID
Column: mmc6.xlsx-MPC_MarkerGenes_HF_Rao-gene

Paper: PMC9992450 (part 2 of 2)
